Source: Rummagene, which extracts columns of genes from supplementary tables. Genes are given as human symbols even where the study used another organism, and not in the table's order.

Genes (124): ADNP, AMD1, ASF1B, AURKA, AZI2, AZIN1, BCL7A, BIRC5, C5orf22, CBFB, CBLL1, CCDC15, CCDC47, CCNB1, CCNB2, CDC23, CDK1, CEBPG, CENPA, CENPF, CENPN, CEP57, CHEK1, CKAP5, CSE1L, DBF4, DDX21, DEPDC1, DHFR, DKC1, DLGAP5, DNAAF2, ECT2, EIF4A3, EIF4E, ELAVL1, ERCC6L, FANCI, FEN1, G3BP1, GAS2L3, GMNN, H2AZ1, HBS1L, HMGB3, HMGXB4, HNRNPA2B1, HNRNPD, HNRNPH3, HNRNPK, HNRNPR, HNRNPU, HSF2, HSP90AA1, KCTD6, KHDRBS1, KIF11, KIF4A, KNL1, LARP4, LMNB1, MACROH2A1, MAD2L1, MAPK1, MAPKAPK5, MCM10, MCM6, MED14, MLLT10, MPHOSPH9, MRPL42, MTDH, NAP1L1, NDRG3, NEMP1, NONO, NRAS, NSD2, NUP153, ODC1, P4HA1, PATL1, PBK, PPP2CA, PRKDC, PSMD10, PTGES3, RAB28, RABGGTB, RACGAP1, RAE1, RBBP4, RCOR1, RFC4, RNF138, RRM1, RRM2, RRN3, SFPQ, SMC1A, SMC4, SMS, SRSF2, SRSF9, SSRP1, TARDBP, TFDP1, TFRC, TMEM33, TPX2, TRA2B, TSR1, TTF2, TUBGCP4, TYMS, UBE2C, UBXN2B, VBP1, VDAC1, WAC, WBP11, WDHD1, YBX1, YWHAE
Column: aging-11-102254-s001.docx-0-BIDUS_METASTASIS_UP
Caption: BUB1, BIRC5, AURKA, CENPF, DLGAP5, ECT2, CCNB2 were involved in three pathways (Figure 4B, **Supplementary Table 4**)

Genes (101): ANLN, ASPM, ATAD2, AURKA, BIRC5, BUB1, C9orf40, CACYBP, CCNA2, CCNB1, CCNB2, CCT4, CCT5, CCT7, CDC45, CDCA5, CDCA8, CDK1, CDKN3, CENPA, CENPF, CENPN, CEP55, CHORDC1, CHTOP, CKS1B, CKS2, DDX18, DHFR, DLGAP5, DNAJA1, DONSON, DSCC1, DTYMK, ECT2, ENY2, EXO1, GINS2, GLRX2, GMNN, GMPS, GPN3, HSPA4, HSPD1, IMMT, IPO7, IWS1, KIF11, KIF18B, KNTC1, KPNA2, MAD2L1, MCM4, MELK, MRPL32, MRPS5, MSH6, NASP, NCAPG2, NCBP1, NDC80, NEIL3, NEK2, NME1, NSD2, NUDCD1, NUF2, NUSAP1, OLA1, ORC6, PAICS, PCLAF, PCNA, PRC1, PRIM2, PSMC3IP, PTTG1, PWP1, RACGAP1, RAD54L, RANBP1, RBMX, RFC4, SGO2, SHCBP1, SKA2, SMARCA5, SMC2, SNRPG, SPAG5, SPC25, SRSF10, TAF1A, TARS1, TCOF1, TIMELESS, UBE2T, UHRF1, XPO1, ZNF367, ZWINT
Column: aging-11-102254-s001.docx-0-WINNEPENNINCKX_MELANOMA_METASTASIS
Caption: BUB1, BIRC5, AURKA, CENPF, DLGAP5, ECT2, CCNB2 were involved in three pathways (Figure 4B, **Supplementary Table 4**)

Genes (60): AGFG1, ARMC1, ASPM, ATAD2, AURKA, BIRC5, BUB1, CCNB2, CCNE2, CDC25B, CENPA, CENPF, CENPN, CKS2, DCK, DIAPH3, DLGAP5, DTL, ECT2, FBXO5, GBE1, GMPS, GPR180, GPSM2, HMGB3, INTS7, IVNS1ABP, KIF14, MELK, MGAT4A, MLLT10, MRPL13, MTDH, MTMR2, NDC80, NIPA1, NUSAP1, PAQR3, PGK1, PIMREG, PRC1, PSMD7, PTDSS1, QSOX2, RAD21, RFC4, RFC5, RRM2, SKA3, SLC7A1, SMC4, SPC25, STK3, STMN1, SYNCRIP, TFRC, TK1, TRIP13, UCHL5, ZDHHC20
Column: aging-11-102254-s001.docx-0-VANTVEER_BREAST_CANCER_METASTASIS
Caption: BUB1, BIRC5, AURKA, CENPF, DLGAP5, ECT2, CCNB2 were involved in three pathways (Figure 4B, **Supplementary Table 4**)

Genes (7): BUB1, CHEK1, HJURP, MCM6, NCAPG, PLK4, RFC4
Column: aging-11-102254-s001.docx-0-Overlapped
Caption: BUB1, BIRC5, AURKA, CENPF, DLGAP5, ECT2, CCNB2 were involved in three pathways (Figure 4B, **Supplementary Table 4**)

Genes (7): AURKA, CENPA, DEPDC1, EZH2, KIF2C, NCAPH, SRSF1
Column: aging-11-102254-s001.docx-0-Overlapped_1
Caption: BUB1, BIRC5, AURKA, CENPF, DLGAP5, ECT2, CCNB2 were involved in three pathways (Figure 4B, **Supplementary Table 4**)

Paper: PMC6782008
